Paper: PMC3961190
Source: Rummagene, which extracts columns of genes from supplementary tables. Genes are given as human symbols even where the study used another organism, and not in the table's order.

Column: pgen.1004237.s003.xls-Seed_genes-Seed_genes_for_Autism_MIM_209850
Caption: total of 34 seed genes and then applied SPRING to prioritize the candidate mutations (**Table S3**)  Applications to exome sequencing data of autism, epileptic encephalopathies, and intellectual disability.(XLS)  Click here for additional data file
Genes (47): APBA2, ARHGEF9, ARX, CDKL5, CHD8, CHRM1, CNTN4, CNTNAP1, CNTNAP2, DYRK1A, EN2, GABRA4, GRIN2B, ITGB3, KATNAL2, KCNQ2, LAMC3, MARK1, MECP2, MET, NLGN3, NRXN2, NTNG1, PCDH19, PLCB1, PNKP, PTCHD1, PTEN, RPL10, SCAMP5, SCN1A, SCN2A, SCN8A, SEMA5A, SHANK2, SLC25A22, SLC6A4, SLC9A9, SPTAN1, ST3GAL3, STXBP1, TAS2R1, TBC1D24, TBL1XR1, TBR1, TMLHE, WNT2

Column: pgen.1004237.s003.xls-PMID_22495306-Unnamed_4
Genes (209): A2M, AADACL2, ABI3BP, ADAM33, ADGRV1, AGK, AGO1, AGPAT4, ALKBH3, ANK3, ANKRD44, ANPEP, AREL1, ARHGAP45, ARHGEF10L, ATP2B4, BAMBI, BCORL1, BECN1, BLTP2, BRD1, C2orf42, CAPN1, CAPN10, CASK, CCDC14, CD151, CDH3, CERS6, CFAP65, CHL1, CHRND, CHST2, COL11A1, CPZ, CSDE1, CSMD1, CYP4F3, DCLRE1B, DDC, DHCR7, DHX30, DICER1, DIP2B, DISC1, DLGAP3, DNAH11, DNAH5, DNAH9, DNMT3A, DOCK10, DPEP2, DXO, DYNAP, DZANK1, EBAG9, EFR3A, EIF4G1, EMC4, EPG5, EPHB2, ESS2, FAM8A1, FBH1, FBXL6, FEZF2, FGD3, FREM3, GLRX3, GNA14, GNAS, GOLGA3, GPR139, GRM7, GSE1, GTF2IRD1, H2AC8, HEATR5B, HIGD2A, HMGCS2, HPS6, IKBIP, IL20RB, IL6R, IQGAP3, IRAK2, ITPRID1, ITSN2, JCAD, KANK1, KLC2, KMT5B, L3MBTL1, LAMA4, LCN10, LLGL1, LPA, LRP1, LTBP1, MADD, MAN2A1, MDN1, MDP1, MED12L, MEGF11, MIB2, MMP8, MPHOSPH8, MR1, MTCL3, MTMR2, MTMR9, MUC16, MYB, MYH9, MYO7B, NAV2, NCAPD2, NF1, NLRX1, NMBR, NPFFR2, NR2F1, NSD1, NSUN7, NT5E, OR2M2, OR5AC2, PGAM5, PGAP6, PHF3, PKP4, PLOD3, POGK, PPARD, PPM1D, PPP2R1B, PPP2R5A, PRCP, PRKAR1B, PRPS2, PRR27, PTK7, RAB2A, RABEP1, RETREG3, RFX2, RFX8, RGS7, RIC1, ROBO3, ROS1, SCARB2, SCN2A, SEMA4G, SH3RF3, SLC17A3, SLC22A9, SLC26A5, SLC30A5, SLC6A1, SLC6A13, SLC6A3, SLC8A1, SLCO1C1, SLFN5, SMC3, SNAPC5, SNRK, SNRNP200, SORCS1, SPAG17, SPATA31F1, SPICE1, SREBF2, SRGAP3, STEAP3, STX3, SUPT16H, SV2B, TAS2R3, TCF7L1, TECTA, TET1, TMEM218, TPK1, TRIO, TROAP, TRPM7, TRRAP, TUBA1A, TUBGCP5, TXNL1, USE1, USP46, VPS16, VPS35L, VPS53, WDR19, WDR4, WWP2, ZDHHC16, ZFP69, ZNF213, ZNF320, ZNF335, ZNF423, ZNF780B, ZW10

Column: pgen.1004237.s003.xls-PMID_22495309-Unnamed_4
Genes (153): ABCA2, ACP2, ADCY5, ADGRG5, AMY2B, AP3B2, APAF1, ARHGEF10L, BLTP2, BMP1, CACNA1D, CACNA1E, CD72, CDC42BPB, CDH5, CEP350, CHD3, CHD7, CHD8, CISH, CNOT1, CNOT4, CNST, COL12A1, CTNNB1, CUBN, CUL3, CUL5, DBR1, DDR2, DDX20, DENND10, DEPDC7, DNAH17, DNAJB9, DUS1L, EHD2, EIF4G1, ETFB, FBXO10, FBXW9, FRYL, GJA10, GLMN, GPR146, GPS1, GSAP, GSE1, H2AZ2, HDLBP, HNRNPF, HSPB2, HTATIP2, INCENP, INPP5B, IQGAP2, KMT2C, KRABD3, KRT80, L1TD1, LAMB2, MAP4, MCAM, MDM2, MEGF11, MKI67, MSH6, MST1R, MUC16, MYBBP1A, MYH10, MYO7B, NAA40, NACA, NAXD, NLGN1, NOLC1, NOTCH3, NR4A2, NTNG1, OPLAH, OPRL1, OR10Z1, OR11L1, PACS2, PAEP, PBRM1, PCDHB4, PCNX1, PDIA6, PHF19, PITPNM3, PLEKHA8, PLXDC1, PNPLA7, POLQ, POLRMT, PRKCA, PSEN1, PSMG4, PTEN, PTGES, PTGR1, PTPRK, RFX8, RGMA, RGS22, RIMS2, RNF123, RPS6KA3, RUVBL1, RYR1, SBF1, SESN2, SFPQ, SGSM3, SH2D3C, SLC7A7, SLCO1C1, SP7, SPMIP8, SRBD1, SRPRA, ST3GAL3, STARD9, STIL, STK36, SYNRG, TAS2R10, TATDN2, TBL1XR1, TIPIN, TMC4, TMPRSS2, TNKS, TREH, TRIO, TSC2, TSNARE1, TSPAN17, TSR2, TTN, UBE3C, UGGT1, UIMC1, VPS39, VWCE, YTHDC2, ZBTB41, ZC3H12B, ZMYND8, ZNF420, ZNF644

Column: pgen.1004237.s003.xls-PMID_22495311-Unnamed_4
Genes (105): ABCA12, ABCA13, ADA2, ADAM22, AHNAK2, ANKS1A, ANTXR1, APH1A, APOC3, ASB1, BRCA2, C3, CACHD1, CCAR2, CCDC18, CCDC90B, CDCA7L, CDX2, CFAP251, CHD1, CHD2, CIAO1, CST9, DAB2, DAG1, DCAF4, DENND5A, DENR, DPP3, DUSP15, DUSP3, ELK1, FAT1, FGF22, FN1, GAK, GNRHR, GPRIN3, IQCE, ITGA5, JMJD1C, KANSL2, KCNMA1, KCNS1, KIAA1549, KIRREL3, KMT2A, KRTAP9-3, MACC1, MANSC1, MEF2C, METTL14, MICAL2, MINDY2, MMRN2, MPDZ, MRTFB, MTMR12, MYCBP2, MYOF, NISCH, OBSL1, OR8H1, PCDHB16, PER1, PIAS1, PIWIL4, PLCD4, PPP1R15B, PRPF39, PWWP2A, RELN, REST, RTN4RL1, SBF1, SCRIB, SETD5, SLC39A5, SLC6A3, SMARCC1, SMCHD1, SNTG1, STAT2, STXBP1, STXBP3, SUCLA2, SVIL, TBR1, TBX18, TOP1, TOPORS, TRAF7, TRAPPC14, TTF2, TUBA1A, UGT2B10, USH2A, VAV3, XPO5, ZKSCAN5, ZNF292, ZNF311, ZNF451, ZNF638, ZNF813

Column: pgen.1004237.s003.xls-PMID_22542183-Unnamed_4
Genes (986): AARSD1, ABCA13, ABCA4, ABCB5, ABCE1, ABI2, ACAN, ACIN1, ACRBP, ACSM5, ACTN4, ACVR2A, ADA2, ADAD2, ADAM18, ADAM21, ADAM23, ADAM29, ADAMTS12, ADAMTS7, ADCY5, ADGB, ADGRB1, ADGRE1, ADGRG7, ADGRL2, ADGRV1, ADPGK, ADRA2C, AFAP1L1, AGAP2, AGAP5, AGBL2, AGBL5, AGO2, AHNAK, AHNAK2, AK1, AK2, AKAP13, AKAP3, ALMS1, ALPG, ALPP, ANAPC1, ANK2, ANKLE1, ANKMY1, ANKRD20A1, ANKRD30A, ANKRD36, ANKRD55, ANKS6, ANO5, ANO9, AOC3, AP3D1, AP3S1, APC2, APEX2, APOBEC3F, APTX, AQP2, AQP7, ARFGEF3, ARHGAP11B, ARHGAP12, ARHGAP21, ARHGAP26, ARHGAP5, ARHGAP6, ASAH1, ASB14, ASCC2, ASTN1, ASXL1, ATAD3B, ATF7IP, ATN1, ATOSA, ATP1B1, ATP5F1B, ATRNL1, ATXN1, B9D1, BACH2, BAIAP2L2, BCHE, BCLAF1, BCORL1, BEST2, BEST3, BICRAL, BIRC6, BLTP1, BMP8A, BMP8B, BOD1, BRD8, BRD9, BRF2, BRWD1, BTNL8, BYSL, C11orf87, C1QTNF9, C1QTNF9B, C2CD3, C2orf78, C4A, C4orf17, CA5A, CACNA1D, CACNA1E, CACNA1S, CAD, CAMK2G, CAMSAP1, CANT1, CARM1, CBX4, CBX5, CCAR1, CCDC112, CCDC144A, CCDC39, CCDC74A, CCDC78, CCDC8, CCDC83, CD44, CDC123, CDC27, CDC42EP1, CDC7, CDH20, CDPF1, CEL, CENPL, CES1, CFAP276, CFAP44, CFH, CGB2, CGNL1, CHD4, CHI3L1, CHRM4, CHST5, CILK1, CIT, CLCA2, CLCN7, CLCNKA, CLCNKB, CLDND1, CLEC18B, CLIP1, CLIP2, CLTCL1, CMYA5, CNGA1, CNGB1, CNKSR2, CNOT4, CNOT6, CNTN4, CNTN5, CNTN6, CNTNAP2, CNTNAP3, COL26A1, COL8A1, COLEC12, COMMD6, CPA4, CPAMD8, CPLANE1, CREB3L2, CRELD2, CRIM1, CRKL, CROCC, CSAD, CSDE1, CSF2RB, CSH1, CSNK1G3, CSPG4, CSTA, CTNND2, CTSB, CTXN3, CUEDC1, CYLD, CYP11B1, CYP11B2, CYP2A13, CYP2A7, CYP2F1, CYP4A22, CYP4F12, CYP4F2, CYP4Z1, DAZAP1, DCAF11, DCAF15, DCAF4L2, DCAF5, DCHS1, DCHS2, DCST2, DDB1, DDX1, DDX19B, DEFB108B, DENND2A, DENND5B, DHX15, DHX57, DHX9, DISP3, DLG5, DMKN, DMXL1, DNAAF3, DNAH10, DNAH12, DNAH2, DNAJC28, DNASE1, DND1, DNHD1, DNM2, DNMBP, DNMT1, DOCK8, DOP1B, DPP4, DRC7, DSCAM, DSPP, DUSP14, DYNC1H1, ECE1, ECEL1, ECM2, EFCAB6, EGFR, EID3, EIF3G, EIF4A1, ELAPOR1, ELOVL1, ELP1, EMC7, ENAM, ENPP2, EOLA1, EP400, EPB41L3, EPB42, EPHA1, EPHA10, EPHB1, EPHX1, EPHX2, EPPK1, EPS15L1, ERCC6L2, ERI2, ERICH6, ERICH6B, ERP44, ESRRA, ESYT2, EVC, FAM120B, FAM161A, FAM177B, FAM186A, FAM47A, FAM47C, FAM86B2, FAM8A1, FAM91A1, FANCD2, FANK1, FASN, FAT2, FBN1, FBXO25, FBXW10, FCER2, FCGBP, FCGR3A, FEM1A, FFAR3, FGD5, FIP1L1, FLG, FMN2, FN1, FOLH1, FOXD4L1, FOXK2, FREM1, FRG1, FRG2B, FRYL, FUT1, FUT5, G3BP2, GABRB3, GABRP, GALNT17, GALNT9, GALNTL5, GAPVD1, GCAT, GCGR, GCN1, GDF5, GDF9, GGTLC2, GH2, GLIS1, GLRA2, GLS2, GLT6D1, GMPR2, GOLGA4, GOLGA6L6, GOLM1, GPAT2, GPR161, GPR32, GPR50, GPR82, GPRASP1, GPRC5B, GPRC6A, GPRIN2, GRAMD4, GRB10, GRIK5, GRM4, GSKIP, GTF3C1, GTPBP2, GYPE, H2AZ2, HABP2, HAUS8, HDAC9, HDC, HERC1, HERC2, HIVEP1, HLA-A, HLA-B, HLA-DQA1, HLA-DQB1, HLA-DRB1, HLA-DRB5, HMGB4, HMGXB3, HNRNPCL1, HNRNPUL1, HOMEZ, HRH2, HRNR, HS3ST6, HSD3B1, HSPA4, HSPA6, HTT, HYDIN, IARS1, ICA1, ICAM2, IFIH1, IFITM3, IFNA1, IFNA10, IFNA14, IFNA4, IFNA6, IFNL2, IFNL3, IGF2BP3, IGSF1, IGSF10, IKZF1, INPP4B, IRAK1, ISY1, ITGA7, ITPR1, IVL, JADE2, JPH3, JSRP1, JUP, KALRN, KARS1, KASH5, KAT2A, KCNC1, KCNH1, KCNJ12, KCNJ6, KCNN3, KCTD9, KDM1B, KDM5C, KDM6B, KEL, KIAA0232, KIAA0586, KIF14, KIF18A, KIF4A, KIF7, KIRREL2, KIRREL3, KLHL2, KLHL25, KMT2C, KRABD3, KRT2, KRT38, KRT4, KRT6B, KRT82, KRTAP1-1, KRTAP1-3, KRTAP10-10, KRTAP10-2, KRTAP10-5, KRTAP10-6, KRTAP4-11, KRTAP4-3, KRTAP4-7, KRTAP4-8, KRTAP4-9, KRTAP5-1, KRTAP5-10, KRTAP5-7, KRTAP5-9, L2HGDH, LAG3, LAMA1, LAMB2, LAMB3, LAT, LCE1F, LCE2B, LGALS9C, LGR5, LHB, LILRA1, LILRA4, LILRA6, LILRB1, LILRB4, LIPG, LIX1, LMTK2, LNP1, LPCAT3, LRP1B, LRP2, LRP6, LRRC31, LRRC4, LRRC40, LRRK1, LTBP4, LUZP4, LYZL2, LZTR1, MACF1, MADCAM1, MADD, MAGEA11, MAGEB6, MAGEC1, MANEAL, MAP1B, MAP2K3, MAP3K11, MAP3K19, MAP3K6, MAPK13, MAPK15, MBD3, MBNL1, MCEMP1, MCM7, MCOLN3, MCRS1, MDGA2, MED27, MEF2A, MEIS1, MICA, MLC1, MLF2, MMEL1, MON2, MOV10L1, MPO, MROH6, MSANTD3, MTHFD1, MTHFD1L, MUC17, MUC2, MUC20, MUC21, MUC4, MYH4, MYH6, MYLK3, MYO1A, MYO1C, MYO5A, MYO9B, MYOT, NACA, NACAD, NALF2, NBPF1, NBPF10, NBPF4, NCAM1, NCF4, NCKAP1, NCOR1, NDUFA8, NDUFV2, NEB, NECAB3, NECAP1, NECTIN1, NEK6, NFE2L3, NFIA, NFIL3, NGLY1, NIBAN2, NOC3L, NOM1, NOMO1, NOTCH2, NOTCH4, NPEPPS, NR3C2, NRROS, NRXN1, NTMT2, NUAK1, NUCLEOLIN, NUP133, NUP210, NUTM2F, OBSCN, ODF1, OR10G2, OR10G7, OR10P1, OR13C2, OR13C5, OR13F1, OR2A14, OR2F2, OR2T12, OR2T3, OR2T33, OR2T34, OR2T5, OR2T8, OR4C3, OR4C46, OR4D6, OR4K5, OR4L1, OR4N2, OR51A2, OR51A4, OR51B5, OR51B6, OR52E6, OR52I1, OR5F1, OR5H1, OR5H6, OR5M9, OR5P2, OR6V1, OR6X1, OR8B3, OR8I2, OR9A4, OR9K2, ORAI1, OSBPL3, OTOL1, OTOP1, OVGP1, OXCT2, P3H3, PABPC1, PAFAH1B2, PAK2, PANK3, PANX3, PAOX, PARP4, PBOV1, PCDH20, PCDHA4, PCDHA7, PCDHA8, PCDHB10, PCDHB13, PCDHB2, PCDHB3, PCDHB8, PCDHGA1, PCDHGA11, PCDHGA6, PCLO, PCM1, PCMTD1, PCYT1A, PDCD4, PDE3A, PDE4DIP, PDGFD, PDGFRB, PDLIM1, PDPR, PDS5A, PDXDC1, PEG10, PER3, PEX5L, PFKM, PGA3, PGAM2, PGAP6, PGC, PGM2L1, PGM3, PHF10, PHKA2, PIK3C2A, PIK3CG, PIK3R2, PINK1, PKD1, PLA2G4E, PLAUR, PLD5, PLEKHA4, PLEKHA8, PLIN4, PLTP, PLXNA2, PLXNA3, PLXNA4, PLXNB1, PLXND1, PM20D1, PNPLA6, PODXL2, POLR3F, POLRMT, POM121, POTEC, POTEF, POTEG, POU2F2, POU3F4, PPP1R26, PPRC1, PRAMEF1, PRAMEF12, PRAMEF4, PRB2, PRB3, PRB4, PRC1, PRDM9, PREX2, PRG4, PRKAG2, PRKX, PRODH, PROS1, PRPF8, PRR21, PRSS1, PRSS3, PSG1, PSMD13, PSMD3, PSPH, PTCH1, PTGES2, PTPN11, PTPRM, PXDN, PXDNL, PYHIN1, QRICH2, R3HDM1, RAB40AL, RAB40C, RABL6, RAD21L1, RANBP9, RAPGEF4, RBM27, RBMXL1, RBMXL3, RDH8, RECQL5, RELN, RENBP, RERG, RETN, RETSAT, RFPL1, RFPL3, RFPL4A, RFWD3, RGMB, RGPD3, RGS16, RHOT2, RHPN2, RIC8A, RIMBP3, RNF123, RNF17, RNF213, RNPEPL1, RP1L1, RPF1, RPGR, RPL21, RPS15, RPS6KB2, RRAGB, RRN3, RRP7A, RSPH4A, RUSC2, S100G, SAA2, SAFB2, SBF1, SBF2, SCCPDH, SCGB1C1, SCN2A, SCN4A, SCN5A, SCP2, SCUBE2, SDHA, SEC16A, SEC24D, SERAC1, SERPINB1, SERPINB11, SERPINB3, SETBP1, SF1, SF3B1, SF3B3, SFI1, SGK2, SH3BP2, SH3RF3, SHPRH, SHROOM3, SIGLEC10, SIGLEC9, SLC16A14, SLC25A24, SLC25A26, SLC25A29, SLC26A7, SLC27A5, SLC2A10, SLC35E2B, SLC38A8, SLC43A1, SLC4A2, SLC52A2, SLC5A1, SLC5A12, SLIT3, SMAD2, SMARCA4, SMC4, SMPD1, SMPD3, SND1, SNRK, SNU13, SNX5, SORD, SORL1, SPAG11B, SPAG8, SPANXC, SPATC1, SPINDOC, SPINK5, SPMIP3, SPNS2, SPNS3, SPRR1B, SPRR3, SRA1, SRCAP, SRGAP1, SRRM5, SSC5D, SSX4B, STAM, STK11, SULT1A1, SUSD2, SVIL, SWAP70, SYNE2, SYT15, SYT16, TANC2, TAS2R31, TAS2R43, TAS2R46, TBC1D1, TBC1D2B, TBC1D31, TBC1D3B, TBX21, TCAIM, TCEAL4, TCOF1, TCP11L1, TDG, TDRD5, TEK, TEKT1, TENM4, TFR2, TH, THBS3, THSD7A, TLCD3A, TLE3, TLL1, TMEM132B, TMEM178A, TMEM41A, TMEM62, TMIE, TMPRSS7, TMTC4, TOP3B, TP53TG5, TPH1, TPRX1, TPSAB1, TPSD1, TPTE, TRAK2, TRIM24, TRIM37, TRIM46, TRIM49, TRIM6, TRIM73, TRIP11, TRIP12, TRPS1, TRPV5, TSEN34, TSPAN10, TTC21B, TTLL1, TTLL10, TTLL8, TTN, TUBA3D, TUBA3E, TUBB4B, TXNDC2, TXNDC5, UBA7, UBE3C, UBE4A, UBR4, UBXN11, UGT1A5, UGT1A9, UGT2B11, UGT2B4, ULBP2, UNC80, UNC93A, UPB1, UPF3A, USE1, USH2A, USP24, USP32, USP34, USP49, USP54, UTP20, VANGL1, VCX, VCX2, VCX3A, VNN1, VPS18, VPS35L, VPS4A, VWF, WASHC2A, WASHC2C, WDFY3, WDR55, WDR87, WHR1, WWP2, XCL2, XIRP2, YIF1A, ZBTB34, ZBTB44, ZFYVE9, ZNF155, ZNF208, ZNF335, ZNF33A, ZNF366, ZNF404, ZNF408, ZNF417, ZNF419, ZNF445, ZNF462, ZNF468, ZNF479, ZNF492, ZNF527, ZNF585B, ZNF587, ZNF594, ZNF626, ZNF678, ZNF701, ZNF705A, ZNF706, ZNF717, ZNF75A, ZNF77, ZNF773, ZNF799, ZNF83, ZNF835, ZNF845, ZNF860, ZNF880, ZNF99, ZP3, ZPLD1

Column: pgen.1004237.s003.xls-PMID_23934111-Unnamed_4
Genes (176): ABCB9, ACOT4, ADGRG7, ADGRV1, AGPAT3, AHCY, AKAP6, AKR1C4, ALG13, ALMS1, ALS2CL, ANK3, ANKRD12, ARK2N, ASXL1, ATP2B4, BEST2, C1QTNF6, C3orf22, CACNA1A, CAMK4, CCDC125, CDC25B, CDKL5, CDS2, CELA3B, CEP55, CHD4, CHIA, CNTN5, COL4A4, COL7A1, COQ3, CR2, CRTAC1, CSMD2, CSNK1E, CTTNBP2NL, CUX2, CYP2U1, DAO, DDX50, DENND6B, DHDDS, DHTKD1, DIAPH3, DIP2C, DNAH7, DNM1, DPP7, DTYMK, EEIG1, ELAPOR2, EXOSC2, FAM50A, FASN, FCGR2B, FLNA, FLNC, FPGT, FRAT2, GABRA1, GABRB1, GABRB3, GAS2, GCM2, GLB1L3, GNAO1, GPR108, GRAMD2A, GRIN1, GRIN2B, H2BC5, HBS1L, HCK, HIPK3, HRG, HROB, HSF2, IQSEC1, ITGB4, KCNB1, KCNQ2, KCNQ3, KCNT1, KLHL11, KMT2A, KRT34, KRTAP1-3, LCE1A, LDLRAD1, MAPK8IP1, MAST1, MEOX2, MKLN1, MSANTD1, MTOR, MTRF1, MYH6, MYO3A, MYO7B, MYOM3, NCOR2, NEDD4L, NFASC, NFE2L1, NLGN2, NLRP5, NLRP8, NOTUM, NR1H2, NSD3, OR10S1, OSBPL5, PACS2, PALLD, PCDHB13, PDIK1L, PIK3AP1, PLA1A, PLXNA1, PNMA8A, PRAG1, PRDM12, PRKX, PRR19, PTEN, PTPRR, PWWP2A, RALGPS1, RANGAP1, RARS1, RFX3, RIGI, RIOK3, RRP1B, RTKN2, RTP1, RUVBL2, RXFP1, SAFB2, SCAF4, SCN1A, SCN2A, SCN8A, SDCBP2, SKA3, SLAMF1, SLC16A3, SLC1A2, SMG9, SMURF1, SNX30, SPG7, STK36, STPG2, STXBP1, TAF1, THAP4, THOC2, TIFA, TPTE2, TRIM29, TRIO, TRRAP, TSNAXIP1, TTN, UNC5CL, USF3, VPS35L, WDR19, XPO1, YWHAG, ZFHX3, ZNF839, ZSCAN2

Column: pgen.1004237.s003.xls-PMID_23033978-Unnamed_4
Genes (70): ACO1, ALG13, ARFGEF2, ARHGEF9, ARMC9, ASB11, ASH1L, CAMK2G, CCDC15, CCNT1, CERT1, CILP, CLRN3, CNGA3, DYNC1H1, EEF1A2, ENOX2, FANCB, FHDC1, FRAS1, GATAD2B, GPM6B, GPR84, GRIA1, GRIN2A, GRIN2B, GUCY2F, INTS6L, IQGAP2, KIF5C, KLHL13, KRT32, LRP1, MEP1B, MFAP3, MIB1, MYT1L, NEK1, OSBPL9, PCNT, PDHA1, PDZD11, PHACTR1, PHIP, PPP2R5D, PROX2, PRUNE2, PSMA7, RAPGEF1, RB1, RBIS, RBL2, REPS2, SAMD3, SCN2A, SYCP2L, SYNGAP1, TANC2, TBX22, TCF4, TNPO2, TRIO, TRPC5, TTN, TUSC3, VPS13B, WAC, ZFYVE16, ZNF540, ZNF831

Column: pgen.1004237.s003.xls-PMID_23020937-Unnamed_4
Genes (111): AFF2, AGO1, AIFM1, ALDH3B2, ALK, AP3B1, AP3M1, ATXN3L, AVPR2, BDP1, BEX1, CAP1, CAPN14, CAPN9, CCNB3, CDK18, CFAP47, CLCN5, CLDN2, CNKSR2, COL4A6, CTNNA2, CTTNBP2, CUX2, CYP7B1, DCHS2, DEAF1, DGKH, DLEC1, DLG3, DLG4, DOCK9, EPPK1, FAM47C, FKBPL, FRMD7, FRMPD4, GABRQ, GPRASP1, GTPBP8, HS6ST2, IFNAR2, IQSEC2, KCNH1, KCNK12, KCNQ3, KDM1A, KDM1B, KIAA1614, KIF20B, KRT27, LHFPL3, LILRB2, LRRK1, MAGEC3, MAGT1, MAT1A, MGAT5B, MLH1, MYH9, MYO1E, MYO1G, NAA10, NDUFA10, NECAB2, NGEF, NRK, NTM, ODF2L, OR5M1, PHKA1, PIK3R3, PIN4, PLXNB3, RAB40AL, RANBP17, RBMXL3, RGN, RYR3, SATB2, SATL1, SCN2A, SCN8A, SETBP1, SETD5, SHROOM2, SLC25A53, SLC26A9, SLC2A1, SNX9, STAB2, STAG1, STXBP1, TBC1D8B, TCF4, TENM1, TNK2, TNKS2, TUBAL3, UBTF, UGT2A3, USP40, WWC3, ZBTB18, ZMYND12, ZNF185, ZNF425, ZNF610, ZNF700, ZNF711, ZXDA

Column: pgen.1004237.s001.xls-Table_S1_B-The_1_206_genes_associated_with_the_1_436_diseases; pgen.1004237.s001.xls-Table_S1_C-Unnamed_1
Caption: a total of 1,206 genes associated with these diseases using the tool BioMart [51] (**Table S1**)  Lists of diseases, genes, disease-gene associations, and disease categories.(XLS)  Click here for additional data file
Genes (1202): AAAS, ABCA1, ABCA12, ABCA4, ABCB11, ABCB4, ABCB7, ABCC2, ABCC6, ABCC8, ABCC9, ABCD1, ABCG5, ABCG8, ABHD5, ACADM, ACADS, ACADVL, ACAT1, ACOX1, ACP5, ACSL4, ACTA1, ACTB, ACTG1, ACTN4, ACVR1, ACVRL1, ADA, ADAMTS10, ADAMTS13, ADAMTS18, ADAMTSL2, ADAR, ADGRG1, ADGRV1, ADSL, AGA, AGGF1, AGPAT2, AGPS, AGT, AGTR1, AGXT, AHI1, AICDA, AIPL1, AIRE, AK2, AKR1D1, AKT1, AKT2, ALDH18A1, ALDH3A2, ALDH4A1, ALDH7A1, ALDOB, ALG1, ALG12, ALG3, ALG8, ALG9, ALOX12B, ALOXE3, ALPL, ALX3, AMACR, AMELX, AMH, AMHR2, AMN, AMT, ANK1, ANKH, ANKRD1, ANO5, ANOS1, ANTXR2, AP3B1, APC, APCDD1, APOA1, APOB, APOC2, APP, APTX, AQP2, AR, ARFGEF2, ARG1, ARHGAP26, ARHGEF10, ARL6, ARSA, ARSB, ARSL, ARX, ASAH1, ASL, ASPA, ASS1, ATCAY, ATIC, ATL1, ATM, ATP1A2, ATP1A3, ATP2A1, ATP2A2, ATP2C1, ATP6V0A4, ATP6V1B1, ATP7A, ATP7B, ATP8B1, ATPAF2, ATRX, AUH, AVP, AVPR2, AXIN1, B2M, B3GAT3, B4GALT7, BAAT, BBS10, BBS12, BBS2, BBS4, BBS7, BBS9, BCKDHB, BCO1, BCOR, BCS1L, BDNF, BEST1, BICC1, BIN1, BLM, BMP15, BMP4, BMPER, BMPR1A, BMPR1B, BMPR2, BPGM, BRAF, BRCA1, BRCA2, BRIP1, BSCL2, BSND, BUB1B, CA12, CA2, CA4, CACNA1A, CACNA1C, CACNA1F, CACNA1S, CANT1, CAPN3, CARD14, CASP10, CASP8, CASR, CAV3, CBS, CC2D2A, CCBE1, CCN6, CCT5, CD36, CD40, CD40LG, CD8A, CD96, CDAN1, CDC73, CDH1, CDH23, CDH3, CDKN2A, CDKN3, CELSR1, CEP152, CERKL, CETP, CFAP57, CFC1, CFH, CFP, CFTR, CHAT, CHD7, CHEK2, CHM, CHMP2B, CHMP4B, CHN1, CHRDL1, CHRNA1, CHRNA4, CHRNB1, CHRNB2, CHRND, CHRNE, CHRNG, CHST14, CHST3, CHST6, CHST8, CHSY1, CIITA, CLCN1, CLCN5, CLCN7, CLCNKB, CLDN16, CLDN19, CLN3, CLN5, CLN6, CLN8, CLRN1, CNGA3, CNGB3, CNNM4, COCH, COL10A1, COL11A1, COL11A2, COL17A1, COL1A1, COL1A2, COL2A1, COL3A1, COL4A1, COL4A3, COL4A4, COL4A5, COL5A1, COL5A2, COL6A1, COL6A2, COL6A3, COL7A1, COL8A2, COLEC11, COLQ, COMP, COQ2, COX10, COX15, COX6B1, CPAP, CPN1, CPOX, CPS1, CPT1A, CPT2, CRB1, CREBBP, CRLF1, CRX, CRYAA, CRYAB, CRYBB1, CRYGC, CRYGD, CSF1R, CSF3R, CSNK1D, CSRP3, CST3, CSTB, CTH, CTNNB1, CTNS, CTSC, CTSK, CUBN, CUL4B, CUL7, CYB5R3, CYBB, CYP11B2, CYP17A1, CYP24A1, CYP27A1, CYP27B1, CYP2R1, CYP4F22, CYP4V2, CYP7B1, D2HGDH, DACT1, DBT, DCLRE1C, DCTN1, DCX, DDB2, DDC, DDR2, DES, DGUOK, DHCR24, DHCR7, DHH, DHODH, DICER1, DIS3L2, DKC1, DLL3, DLX5, DMD, DMGDH, DNAH5, DNAI1, DNAJB6, DNAJC5, DNM2, DNMT3B, DOCK8, DOK7, DPAGT1, DPM1, DRD2, DSP, DSPP, DTNA, DUOX2, DYM, DYNC1H1, DYNC2H1, DYSF, EBP, ECM1, EDA, EDAR, EDARADD, EDNRB, EFEMP1, EFHC1, EFNB1, EGR2, EIF2AK3, EIF2B1, EIF2B2, EIF2B3, EIF2B4, EIF2B5, ELANE, ELP1, EMD, ENG, ENPP1, EPHA2, EPHB2, EPM2A, EPOR, EPX, ERCC2, ERCC3, ERCC4, ERCC5, ERCC6, ERCC8, ESCO2, ESPN, ETFA, ETFB, ETHE1, EVC, EVC2, EXT1, EXT2, EYA1, EYS, F10, F12, F5, F7, F8, F9, FAH, FAM20C, FANCA, FAS, FBLN5, FBN1, FBN2, FBXO7, FECH, FERMT1, FGA, FGB, FGD1, FGF10, FGF23, FGF8, FGFR1, FGFR2, FGFR3, FH, FKRP, FKTN, FLCN, FLNA, FLNB, FLT4, FMO3, FN1, FOXC1, FOXC2, FOXE1, FOXE3, FOXL2, FOXP2, FOXP3, FOXRED1, FREM1, FREM2, FRMD7, FSHB, FSHR, FTCD, FTL, FUCA1, FUS, FXN, FXYD2, FZD4, GAA, GABRG2, GAD1, GALC, GALE, GALK1, GALNS, GALNT12, GALT, GAN, GATA1, GATA3, GATA4, GATA6, GBA1, GBE1, GCDH, GCH1, GCK, GCLC, GCM2, GDAP1, GDF5, GDF6, GFAP, GFI1, GGCX, GH1, GHR, GHSR, GIGYF2, GIPC3, GJA1, GJA3, GJA5, GJA8, GJB1, GJB2, GJB3, GJB4, GJB6, GJC2, GK, GLA, GLB1, GLDC, GLE1, GLI3, GLRA1, GLUD1, GLYCTK, GM2A, GNAI3, GNAS, GNE, GNMT, GNPAT, GNPTAB, GNRHR, GNS, GP1BB, GP9, GPC3, GPD1L, GPR143, GRM6, GRN, GSN, GSS, GTF2H5, GUCA1A, GUCY2D, GUSB, GYS2, HADH, HADHA, HADHB, HAL, HCCS, HCN4, HCRT, HESX1, HEXA, HEXB, HFE, HGD, HGSNAT, HIBCH, HJV, HK1, HLCS, HMGCL, HMGCS2, HNF1A, HNF1B, HNF4A, HOXA13, HOXD10, HOXD13, HPD, HPGD, HPRT1, HR, HRAS, HSD17B10, HSD17B3, HSD17B4, HSD3B2, HSD3B7, HSF4, HSPB1, HSPB8, HSPD1, HSPG2, HYAL1, HYLS1, IDS, IDUA, IFNGR1, IFNGR2, IFT122, IFT140, IGF1R, IGHMBP2, IHH, IKBKG, IL12RB1, IL2RG, IMPDH1, INPP5E, INS, INSL3, INSR, INVS, IRF6, IRS1, ITGA2B, ITGB2, ITGB4, IVD, IYD, JAG1, JAK2, JAK3, KCNA1, KCNC3, KCNJ1, KCNJ13, KCNJ2, KCNJ8, KCNQ1, KCNQ2, KCNQ3, KCNQ4, KDR, KERA, KHK, KIF11, KIF1B, KIF21A, KIF22, KIF5A, KIF7, KISS1R, KIT, KITLG, KL, KRAS, KRIT1, KRT1, KRT10, KRT12, KRT13, KRT14, KRT16, KRT17, KRT18, KRT2, KRT3, KRT4, KRT5, KRT6A, KRT6B, KRT74, KRT75, KRT8, KRT81, KRT83, KRT85, KRT9, L1CAM, L2HGDH, LAMA2, LAMB3, LAMP2, LARGE1, LBR, LCAT, LCT, LDLR, LGI1, LHCGR, LHX3, LHX4, LIFR, LIG4, LIPA, LIPH, LITAF, LMNA, LMNB2, LMX1B, LPAR6, LPL, LRP2, LRP4, LRP5, LRPPRC, LRRK2, LYST, LYZ, MAFB, MAP2K1, MAP2K2, MAPK8IP1, MAPT, MASTL, MAT1A, MATN3, MATR3, MBTPS2, MC2R, MC4R, MCCC1, MCCC2, MCOLN1, MCPH1, MECP2, MED12, MED13L, MED25, MEFV, MEN1, MET, MFN2, MGAT2, MID1, MIP, MKKS, MKS1, MLC1, MMAA, MMAB, MMACHC, MMADHC, MMP13, MMP2, MMUT, MNX1, MOCS1, MOCS2, MOGS, MPI, MPL, MPO, MPV17, MPZ, MRE11, MSH2, MSX1, MSX2, MTHFR, MTM1, MTMR14, MTMR2, MTR, MTRR, MTTP, MTUS1, MUSK, MUTYH, MVK, MXI1, MYBPC3, MYCN, MYH11, MYH14, MYH2, MYH3, MYH7, MYH8, MYH9, MYL2, MYL3, MYLK2, MYO15A, MYO1A, MYO7A, MYOC, MYOT, NAGLU, NAGS, NBEAL2, NBN, NCSTN, NDP, NDUFA1, NDUFAF3, NDUFAF4, NDUFS1, NDUFS2, NDUFS7, NDUFS8, NDUFV1, NEU1, NEUROD1, NF1, NF2, NFU1, NGF, NHLRC1, NIPA1, NIPBL, NKX2-1, NKX2-5, NKX2-6, NLRP3, NLRP7, NOD2, NODAL, NOG, NOP10, NOTCH3, NPC1, NPC2, NPHP1, NPHP3, NPHP4, NPHS1, NPHS2, NPR2, NR0B1, NSD1, NSDHL, NSMF, NT5C3A, NT5E, NTRK1, NUP62, NYX, OAT, OCA2, OCLN, OCRL, OFD1, OPA1, OPA3, OPN1LW, OPN1MW, OPN1SW, OPTN, ORC1, OSMR, OTC, OTOF, PAFAH1B1, PAH, PANK2, PARK7, PAX2, PAX3, PAX6, PAX8, PAX9, PC, PCBD1, PCCA, PCCB, PCDH15, PCDH19, PCSK1, PCSK9, PDE6B, PDGFRL, PDHA1, PDX1, PER2, PEX1, PEX10, PEX13, PEX2, PEX26, PEX3, PEX5, PEX7, PGAM2, PHEX, PHF6, PHF8, PHGDH, PHKB, PHOX2A, PHOX2B, PHYH, PIGL, PIGV, PIK3CA, PIKFYVE, PITPNM3, PITX1, PITX2, PITX3, PKD1, PKHD1, PKLR, PLA2G5, PLA2G6, PLCD1, PLEC, PLG, PLOD1, PLP1, PMM2, PMP22, PMS2, PNKD, POLG, POLH, POLR1C, POLR3A, POMGNT1, POMT1, POR, PORCN, POU3F4, POU4F3, PPARG, PPIB, PPOX, PPP1R3A, PPT1, PRF1, PRKAG2, PRKAR1A, PRKCG, PRKN, PRNP, PROC, PRODH, PROKR2, PROM1, PROP1, PRPF3, PRPF31, PRPF8, PRPH2, PRPS1, PRRT2, PRRX1, PRSS1, PSAP, PSEN1, PSEN2, PSMB8, PSTPIP1, PTCH1, PTEN, PTH, PTH1R, PUS1, PYGL, QDPR, RAB23, RAB27A, RAB3GAP2, RAB7A, RAC2, RAD51, RAG1, RAG2, RANBP2, RAPSN, RASA1, RB1, RDH5, REN, RET, RFX5, RFX6, RFXANK, RGS9, RHAG, RHBDF2, RIMS1, RLBP1, RNF170, ROBO3, ROR2, RP1, RP2, RP9, RPE65, RPGRIP1, RPGRIP1L, RPIA, RPS19, RPS6KA3, RS1, RSPO4, RTN2, RUNX1, RUNX2, RXFP2, RYR1, RYR2, SACS, SALL4, SART3, SBDS, SC5D, SCARB2, SCARF2, SCN1A, SCN1B, SCN2A, SCN4A, SCN5A, SCN9A, SCNN1A, SCNN1B, SCO1, SCO2, SCRIB, SDHA, SDHAF1, SDHB, SDHD, SEC23A, SEC23B, SELENON, SEPTIN9, SERPINA7, SERPINF2, SERPING1, SERPINI1, SETBP1, SETX, SFTPB, SGCA, SGCB, SGCD, SGCE, SGCG, SGSH, SH2D1A, SH3BP2, SH3PXD2B, SH3TC2, SHH, SHOC2, SHOX, SHROOM4, SI, SIX1, SIX3, SIX6, SKIC3, SLC11A2, SLC12A1, SLC12A3, SLC16A1, SLC17A5, SLC17A8, SLC19A2, SLC22A12, SLC22A5, SLC25A13, SLC25A15, SLC25A19, SLC25A38, SLC26A2, SLC26A3, SLC26A4, SLC27A4, SLC29A3, SLC2A1, SLC2A10, SLC2A2, SLC2A4, SLC34A2, SLC34A3, SLC35C1, SLC36A2, SLC39A4, SLC3A1, SLC40A1, SLC45A2, SLC46A1, SLC4A1, SLC4A11, SLC4A4, SLC5A1, SLC5A2, SLC5A5, SLC67A1, SLC6A19, SLC6A2, SLC6A8, SLC7A7, SLC7A9, SLURP1, SMAD1, SMAD4, SMAD9, SMARCA2, SMARCAL1, SMPD1, SNCA, SOD1, SOST, SOX18, SOX9, SPAST, SPATA16, SPECC1L, SPG11, SPG7, SPINK1, SPINT2, SPTA1, SPTBN2, SPTLC1, SQSTM1, SRPX2, STAR, STAT1, STAT3, STAT5B, STK10, STK11, STRA6, STS, SUCLG1, SUGCT, SUMF1, SUOX, SURF1, TAT, TBC1D24, TBX1, TBX19, TBX22, TBX3, TBX4, TBX5, TBXAS1, TCAP, TCIRG1, TCOF1, TDP1, TEAD1, TECTA, TEK, TF, TFAP2A, TFAP2B, TFR2, TGFB1, TGFBI, TGFBR1, TGFBR2, TGIF1, TGM1, TH, THAP1, THRB, TIMM8A, TIMP3, TINF2, TJP2, TMC1, TMEM43, TMEM67, TMIE, TMPRSS6, TNFRSF13B, TNFRSF1A, TNFSF11, TNNI2, TNNI3, TNNT2, TP53, TP63, TPM1, TPM2, TPO, TPP1, TRAPPC2, TREM2, TREX1, TRIM32, TRIM37, TRPM4, TRPM6, TRPS1, TRPV4, TSC1, TSC2, TSEN54, TSHR, TTC21B, TTN, TTPA, TTR, TULP1, TWIST1, TYMP, TYR, TYRP1, UBA1, UBIAD1, UBR1, UCP3, UGT1A1, UGT1A4, UMOD, UMPS, UNG, UPK3A, UROC1, UROD, UROS, USH1G, USH2A, UTP4, VANGL1, VANGL2, VAPB, VCP, VDR, VHL, VKORC1, VPS13A, VPS13B, VPS33B, VSX1, VWF, WAS, WASHC5, WDR62, WFS1, WNT10A, WNT10B, WNT4, WNT5A, WNT7A, WRN, WT1, XDH, XPA, XPC, YARS1, ZEB2, ZFPM2, ZIC3, ZMPSTE24, ZNF592, ZNF81
